Paper: PMC8209312
Gene lists read by software from the paper's tables and supplementary files (Rummagene). Names were converted to human gene symbols, whatever the organism studied; row order is not kept.

Column: mmc1.xlsx-Annotation-Input_ID; mmc1.xlsx-Annotation-Gene_Symbol
Caption: Multimedia component 1
Genes (190): ABCC1, ABHD17C, ABHD2, ACADM, ACLY, ADAMTS1, ADGRL2, AGPAT3, AGR2, AHNAK, AKR1C3, ALDH3A1, ALDH9A1, ANGEL2, B3GNT5, BCAP29, BEND3, BPNT2, C14orf119, CARNMT1, CCL20, CCND1, CCND3, CCNT1, CD55, CDC42SE2, CDH11, CDR2, CEP290, CETN3, CFAP251, CILK1, CLCN4, CMTM7, COLGALT2, CPA4, CSF3, CSGALNACT2, CYB5R4, CYP1A1, DBI, DCPH1, DEPP1, DHX8, DLC1, DLG3, DUSP4, DUSP5, EDEM1, EGR1, EID1, ENPP1, ETV1, ETV4, FAABTP, FADS2, FAM168A, FN1, FSTL1, GAS6, GM2A, GNA15, GPAT3, GPC1, GPRC5C, GSKIP, GSR, HJURP, HK2, HMGB3, IFIT1, IL11, IL13RA1, IL1A, IL24, IL6, IPO4, IRF2BPL, IRS1, ISG15, JAG1, KCNK1, KIF20A, KLF12, KLF16, LASP1, LDLR, LGR4, LMLN, LMO7, LRP12, LRP8, LRRC8C, MAP3K5, MBTPS2, MCM5, MEGF9, METTL9, MEX3D, MGAT1, MT1E, MTMR1, MXD1, MYO1F, MYO5C, NAV3, NCOA6, NDE1, NDRG1, NECAP1, NOX5, NPC1, NQO1, NRP1, OASL, ORMDL3, OSBPL2, OSTM1, P3H2, PAWR, PCNA, PDCD10, PDE4DIP, PDZD8, PEDS1, PFKFB2, PKIA, PLA2G15, PLXNA2, PMM2, POFUT4, PPL, PPP1R37, PRNP, PTGS2, PTPRG, PTTG1, RAB27B, RAP2B, RDH11, RIMS3, RPA1, RPS6KA3, RSL24D1, S100A2, S100A4, SAPCD2, SCD, SCNN1A, SCYL1, SDC1, SFT2D2, SHISA2, SLC35F6, SLCO4A1, SMU1, SORL1, SOX13, SPRY1, SPRY2, SRA1, SSR1, STMN3, STYX, TAF2, TBC1D23, TBC1D8, TGFB2, TIMCC, TIMP3, TLR2, TM4SF1, TMEM106C, TMEM158, TMEM214, TMOD2, TMOD3, TMX4, TRMT6, TROAP, TUBG1, TXNRD1, TYMS, UBASH3B, UGDH, VAPB, VPS33A, WIPI1, WSB2, ZCCHC24
